Source: Rummagene, which extracts columns of genes from supplementary tables. Genes are given as human symbols even where the study used another organism, and not in the table's order.

Genes (13): IL10, IL2, TNF, IL6, IL5, IL4, IL9, IFNG, IL13, CCL2, CXCL1, IL17A, CSF2
Column: 41467_2023_36906_MOESM6_ESM.xlsx-Cytokine_levels-d; 41467_2023_36906_MOESM9_ESM.xlsx-Fig_4d-Unnamed_0; 41467_2023_36906_MOESM9_ESM.xlsx-Fig_4e-Unnamed_1; 41467_2023_36906_MOESM9_ESM.xlsx-Fig_4f-Unnamed_10; 41467_2023_36906_MOESM9_ESM.xlsx-Fig_4g-Unnamed_0; and 4 more
Caption: FBM had tenfold more HSCs compared to DNMT3AWT cells exposed to FBM (P = **2**)  Supplementary data 2

Genes (97): PNPT1, LGALS3BP, IFI30, PSME2, MOV10, ISG20, GMPR, IRF7, IFI44L, TAP1, RNF31, HELZ2, LAMP3, RIPK2, CASP1, PARP12, TRAFD1, TENT5A, TRIM21, IRF1, IFI35, IL15, NUB1, BST2, ISG15, CD74, OGFR, CD47, CASP8, GBP2, C1S, PSMA3, TMEM140, NCOA7, SAMD9, CMTR1, RSAD2, BATF2, MVB12A, IL7, UBA7, SLC25A28, IL4R, SP110, SELL, CMPK2, PARP14, TDRD7, OASL, IFI27, B2M, IFI44, IFIT2, IFITM3, RTP4, IRF2, CCRL2, OAS1, PSMB8, STAT2, EPSTI1, HLA-C, LAP3, LY6E, TRIM26, EIF2AK2, PSME1, GBP4, ADAR, TXNIP, SAMD9L, WARS1, USP18, PSMB9, PARP9, IFITM1, CSF1, IRF9, MX1, UBE2L6, DHX58, TRIM25, CXCL11, TRIM5, LPAR6, TRIM14, IFITM2, HERC6, IFIT3, NMI, PROCR, PLSCR1, DDX60, CNP, CXCL10, IFIH1, ELF1
Column: 41467_2023_36906_MOESM8_ESM.xlsx-INFA_Gene_set-HALLMARK_INTERFERON_ALPHA_RESPONSE
Caption: analysis from the scRNA-seq data. Unsupervised clustering of the single cells using the UMAP algorithm**4**  Supplementary data 4

Genes (200): NAMPT, PSMA2, IL15, IL2RB, MT2A, LAP3, OASL, SECTM1, NLRC5, IFI30, PELI1, MVP, PFKP, IL4R, FGL2, IL15RA, PSME1, CD274, UBE2L6, BPGM, STAT4, ZBP1, TRIM25, CASP3, CIITA, CD74, TAPBP, CMTR1, LGALS3BP, HLA-G, CCL2, DHX58, SOD2, NFKBIA, IRF2, BTG1, PNPT1, PSMB2, IFI44L, IL7, IL10RA, GPR18, SELP, IL18BP, ST8SIA4, RIPK1, AUTS2, MYD88, IFNAR2, PLSCR1, SP110, CSF2RB, CMKLR1, CFH, ST3GAL5, RTP4, PTPN1, CD69, HLA-A, CMPK2, RBCK1, TXNIP, TNFAIP2, KLRK1, C1S, VCAM1, MTHFD2, EIF4E3, CXCL11, GBP4, CCL5, ISG15, TRAFD1, PSMB9, NMI, PTGS2, CFB, TAP1, IFIH1, IRF4, NUP93, TRIM14, TRIM21, CXCL10, SLAMF7, MARCHF1, TOR1B, CD40, PARP12, FAS, PTPN6, PSMB10, IDO1, SPPL2A, APOL6, TNFAIP3, ADAR, IFITM3, SAMD9L, ISG20, ARID5B, OAS2, ZNFX1, IRF9, PDE4B, B2M, IRF1, IRF7, MX2, PLA2G4A, LCP2, HLA-DMA, OAS3, USP18, WARS1, UPP1, VAMP8, SERPING1, CASP7, CASP1, CD86, PNP, SRI, LY6E, TNFSF10, SLC25A28, OGFR, RAPGEF6, TDRD7, RIGI, STAT1, PTPN2, P2RY14, MX1, IFI35, PML, PSMA3, IFI27, DDX60, SOCS1, ITGB7, JAK2, FPR1, TMT1B, IFIT3, STAT2, GZMA, TNFAIP6, PARP14, HLA-DRB1, CXCL9, XAF1, IRF8, CCL7, GCH1, HERC6, RNF213, BST2, NCOA3, C1R, PSMB8, EIF2AK2, HLA-B, IL6, RIPK2, TRIM26, HIF1A, RSAD2, LATS2, HLA-DQA1, CDKN1A, IRF5, IFITM2, ARL4A, IFI44, ISOC1, IFIT2, ICAM1, SOCS3, NFKB1, CASP4, GBP6, RNF31, CD38, EPSTI1, HELZ2, NOD1, FCGR1A, STAT3, BANK1, IFIT1, PIM1, PSME2, LYSMD2, BATF2, CASP8, XCL1, SAMHD1, VAMP5, SSPN
Column: 41467_2023_36906_MOESM8_ESM.xlsx-INFG_Gene_set-HALLMARK_INTERFERON_GAMMA_RESPONSE
Caption: analysis from the scRNA-seq data. Unsupervised clustering of the single cells using the UMAP algorithm**4**  Supplementary data 4

Genes (200): ICOSLG, IER3, PFKFB3, PLAU, PPP1R15A, IL1B, CD44, DUSP4, SPSB1, LIF, PTGS2, SGK1, RIGI, IL18, BCL2A1, EDN1, BTG3, REL, SPHK1, TRIB1, NFIL3, CDKN1A, CXCL6, G0S2, CXCL10, CCL2, HES1, PDLIM5, KLF9, B4GALT5, CXCL3, BTG2, IL15RA, EHD1, CLCF1, JUNB, SOD2, SLC16A6, TNIP1, KLF10, TNIP2, DRAM1, TNFAIP2, TNFRSF9, IFIH1, RHOB, ZFP36, EGR1, TNFAIP3, TIPARP, CXCL2, IER2, PLEK, MSC, EIF1, CEBPB, IFIT2, JUN, SIK1, PHLDA2, F2RL1, CCND1, CCL20, FOS, ID2, FJX1, LDLR, JAG1, IL7R, IL6ST, MYC, RIPK2, ATP2B1, PDE4B, BTG1, PLAUR, MAP3K8, CCL5, AREG, DENND5A, CFLAR, ICAM1, PLK2, BCL6, INHBA, GPR183, TNFAIP8, NFE2L2, PTX3, EGR2, RNF19B, PTPRE, NAMPT, CEBPD, CCL4, TGIF1, IRF1, LITAF, DUSP2, IL1A, GADD45A, MARCKS, ATF3, OLR1, ZC3H12A, GFPT2, CCN1, RELA, PER1, SLC2A3, ZBTB10, SMAD3, MXD1, GEM, SERPINB2, TNC, IL23A, TNFSF9, FOSL2, NR4A2, ACKR3, PNRC1, CCRL2, NFKB2, PLPP3, KLF2, TRAF1, TANK, NFKBIE, HBEGF, NR4A1, PTGER4, RCAN1, F3, RELB, KLF4, TAP1, TSC22D1, IRS2, DNAJB4, NINJ1, IER5, SERPINE1, KYNU, SQSTM1, MAP2K3, PMEPA1, STAT5A, CXCL1, GADD45B, YRDC, CD83, CD69, IL12B, BIRC3, TRIP10, FOSL1, TNF, SOCS3, MAFF, DUSP5, CD80, NFKB1, CSF1, FOSB, EGR3, SDC4, FUT4, TLR2, CSF2, B4GALT1, LAMB3, CXCL11, PANX1, BCL3, CCNL1, NR4A3, BMP2, EFNA1, SLC2A6, IL6, DUSP1, TUBB2A, SERPINB8, PHLDA1, ABCA1, ETS2, IFNGR2, KDM6B, GCH1, SNN, NFAT5, MCL1, NFKBIA, VEGFA, TNFAIP6, KLF6, BHLHE40, SAT1, BIRC2
Column: 41467_2023_36906_MOESM8_ESM.xlsx-TNFA_Gene_Set-HALLMARK_TNFA_SIGNALING_VIA_NFKB
Caption: analysis from the scRNA-seq data. Unsupervised clustering of the single cells using the UMAP algorithm**4**  Supplementary data 4

Genes (87): BAK1, A2M, EBI3, HAX1, IL1B, MYD88, CSF2RA, TLR2, IL1R1, IL6, IL2RA, CCR1, LEPR, IL6ST, PF4, CD38, CD14, PTPN2, CSF1, STAT3, CCL7, IL3RA, TNFRSF21, CBL, ITGB3, IL9R, MAP3K8, ACVR1B, CXCL1, JUN, CD9, LTBR, REG1A, SOCS1, IL18R1, TNFRSF1B, INHBE, PDGFC, IFNAR1, CXCL9, TNFRSF12A, CXCL13, CD36, STAT1, TGFB1, IL17RA, IL13RA1, SOCS3, IFNGR2, TNF, IL7, TYK2, GRB2, IL15RA, CSF3R, CRLF2, HMOX1, CD44, IRF9, IL17RB, CXCL10, PIM1, IL1R2, CXCL11, ACVRL1, PTPN11, LTB, IL2RG, CSF2, PLA2G2A, IL12RB1, TNFRSF1A, IL4R, OSMR, PTPN1, IFNGR1, STAM2, IRF1, CNTFR, IL10RB, DNTT, STAT2, ITGA4, FAS, CSF2RB, PIK3R5, CXCL3
Column: 41467_2023_36906_MOESM8_ESM.xlsx-IL6_Gene_Set-HALLMARK_IL6_JAK_STAT3_SIGNALING
Caption: analysis from the scRNA-seq data. Unsupervised clustering of the single cells using the UMAP algorithm**4**  Supplementary data 4

Paper: PMC10097668
